Paper: PMC7346488
Gene lists read by software from the paper's tables and supplementary files (Rummagene). Names were converted to human gene symbols, whatever the organism studied; row order is not kept.

Column: 12935_2020_1366_MOESM5_ESM.xlsx-Sheet1-Potential_targets_of_miR-429
Caption: OIP**5**  Additional file 5: Table S2. Potential targets of miR-429 were predicted by starBase 3.0
Genes (348): YAP1, LAMC1, CDKN1B, EIF2S1, OSMR, GPR146, MARCKS, TBK1, KDSR, RTN4, COPS8, MAP1LC3B, KANK2, DPY19L1, PBX3, KLHL20, KIF11, GOSR2, TMEM45A, EGR3, AHNAK, NCS1, GPR107, MEX3B, NPTX1, FSTL1, FRMD6, PPM1F, RNF122, MSN, PTPN12, ERI1, CRIM1, ATP11C, SLC35B4, JCAD, IL24, PCNX1, PLPP3, GALNT2, RFC3, CREG1, SECISBP2L, MAP1B, SLMAP, ZEB1, FEZ2, POGLUT2, DARS1, IGF2R, RAP1B, YWHAQ, FXR1, APOLD1, PIP4K2B, CAMSAP2, GTF2E1, NPC1, SRF, ARL2BP, ATF7, HS3ST3A1, OSBPL8, USP25, GREB1, CDK14, ZBTB10, SMARCA1, DENND6A, SEPTIN11, ASAP1, CLIP1, DDX60, RND3, SPART, EPS15, ZNF532, MAP3K20, FADS1, LIMS1, PCDH10, EPC2, DYNC1LI1, PHAX, E2F3, TRIO, ARPC2, CENPQ, SMG8, NAP1L2, PALM2AKAP2, CNEP1R1, C18orf54, SLC39A14, RAP1A, RAB18, WBP1L, ELK3, ITGB3, MAPRE1, ATP2A2, GDI2, PHLDB1, SMURF2, DENND5A, LRRC8A, CNN3, TACC1, CDC42EP3, EIF4B, ACTR3, FN1, WDR82, NIN, DLC1, ZCCHC24, ACTN1, CLDND1, IP6K1, PKIA, NOC3L, ABCC9, HECTD2, ZFHX4, CDH2, PMP22, CDH11, DENND5B, C2orf42, CPE, MYOF, PIP4K2A, SSR3, RBFOX2, CCT4, SYDE1, PAM, CRTAP, LRIG1, WASHC4, PAPOLG, EID2B, LHFPL2, RBPMS, SPATS2L, GPN3, JAZF1, CRLF3, MAP4K4, RAB23, PLS3, BCAP29, BLOC1S6, FHL1, ADIPOR2, RBSN, BRMS1L, FERMT2, TES, CTSK, KLF9, NPM1, PHTF2, CEP120, RECK, GREM1, NUP153, CHD9, FLVCR2, PKD2, CDK5R1, ETS1, FBN2, SYNM, HMOX1, HSPA9, ST3GAL2, KIF13A, PLCL1, TMEM43, SNX10, ARHGEF10, RIMKLB, IL6ST, MALT1, TNFAIP3, CITED2, PRKAR1A, MCFD2, C6orf120, CASD1, KLHL5, TOMM70, TMEM245, RO60, SEC24A, SLF2, UGCG, CCDC117, COL4A1, FNDC3B, WIPF1, KCTD15, MBNL2, NRBP1, SLC2A3, YWHAG, CALU, WASF1, ARL5A, IDS, ARID4A, MBNL1, MED13L, TLN1, CFAP97, ARID5B, MEX3C, HPS5, TXNDC15, RNF38, STRADB, RABEP1, CAB39, MMD, RAB11FIP2, LYSMD3, ELMO2, SEC23A, FBXL3, QKI, RIF1, PSIP1, GLUL, WWC2, SHCBP1, KYNU, EPAS1, USP12, FSCN1, IKBIP, PJA2, BASP1, NRIP1, CORO1C, PTEN, SLC41A1, NAP1L5, HAS2, ATMIN, GLI3, SERPINH1, PPP1R9B, NEDD4, SGPP1, RDX, CDK17, WAPL, GNB4, LOX, GNB5, NR3C1, ELOVL5, MMS22L, ATP6V1E1, RFX7, SHOC2, TBC1D15, CCNYL1, ITPR1, SCAMP1, FBXW11, NCK1, S1PR3, TFPI, MCM10, DNAJB6, TGFBI, PPP2R5E, CFL2, STARD13, STK4, BLTP3A, CLIC4, CHURC1, PDE4B, PTP4A1, SACK1D, FAM219A, MCC, ROR2, ATAD2, RHOA, TRIM23, LATS2, SLC38A2, SERINC1, PLCG1, FIGN, DCBLD2, DNAJB9, SDC2, BNIP3, SYNJ1, HSPA13, CDS2, PAIP2, ACKR3, BCL6, FOXD1, RAP2C, UBE2D1, ADAMTS1, FAM114A2, PRKD3, EPDR1, NREP, CHD1, SRP72, AMOTL2, FYN, NCOA3, MPRIP, RGL1, CLASP2, RNF166, FHIP2A, LCP1, MPDZ, RTL8C, PICALM, TOR1AIP1, TRIP13, SETX, ZEB2, CALD1, RAPGEF1, ZNF697, ADCY9, ICE1, B4GAT1, DUSP1, SCHIP1, GPM6A, OSTM1, ARRDC3, TIMP2, DEK
